Source: Rummagene, which extracts columns of genes from supplementary tables. Genes are given as human symbols even where the study used another organism, and not in the table's order.

Genes (2216): AASDHPPT, ABCA3, ABCC5, ABCC8, ABHD12, ABHD14B, ABHD17A, ABHD2, ABI1, ABI2, ABL2, ABR, ACADVL, ACAP3, ACAT1, ACHE, ACIN1, ACLY, ACOT7, ACP5, ACSL1, ACSS1, ACTB, ACTC1, ACTN1, ACTR10, ACTR1A, ACTR1B, ACVR1B, ACVR2A, ADA2, ADAM10, ADAM11, ADAM12, ADAMTS1, ADARB1, ADCY1, ADCY6, ADD2, ADD3, ADGRA2, ADGRG1, ADGRG6, ADGRL1, ADGRV1, ADI1, ADIPOR1, AEBP1, AFAP1, AFAP1L2, AFDN, AGAP1, AGAP3, AGO1, AGTPBP1, AHCYL2, AHI1, AHNAK, AHR, AIF1L, AJUBA, AKAP12, AKAP9, AKR7A2, AKT1, ALCAM, ALDH18A1, ALDH1A1, ALDH1A3, ALDH9A1, AMER2, AMOTL2, AMPH, ANAPC16, ANK1, ANK2, ANK3, ANKRD12, ANKRD13B, ANKRD50, ANO8, ANP32E, ANXA11, ANXA2, ANXA5, ANXA6, ANXA7, AOPEP, AP1G2, AP1S2, AP2A2, APBA1, APBA2, APC, APC2, APCDD1, APLP1, APLP2, APOD, APOE, APP, APPL2, ARC, ARFGAP3, ARFGEF3, ARFIP2, ARG2, ARHGAP21, ARHGAP23, ARHGAP31, ARHGAP32, ARHGAP33, ARHGDIA, ARHGEF12, ARHGEF2, ARHGEF26, ARHGEF28, ARHGEF40, ARID1A, ARID1B, ARID3A, ARID3B, ARID5B, ARK2C, ARL10, ARL4C, ARL8A, ARMC3, ARNT2, ARPC1A, ARPC1B, ARPC2, ARPC5, ARRB2, ARX, ASAH1, ASAP1, ASAP2, ASCL1, ASIC1, ASS1, ASTN1, ASXL3, ATAT1, ATCAY, ATF3, ATL1, ATOSB, ATP10A, ATP1A1, ATP1A2, ATP1A3, ATP1B1, ATP1B2, ATP2A2, ATP2A3, ATP2B1, ATP5MK, ATP6AP1, ATP6AP2, ATP6V0A1, ATP6V0B, ATP6V0D1, ATP6V0E1, ATP6V0E2, ATP6V1A, ATP6V1B1, ATP6V1B2, ATP6V1C2, ATP6V1F, ATP6V1G1, ATP7A, ATP9A, ATXN7L3, ATXN7L3B, AUTS2, B2M, B3GNT5, BACE1, BACE2, BACH2, BAIAP3, BAMBI, BASP1, BAZ2A, BAZ2B, BBS5, BCAM, BCAN, BCAR1, BCL11A, BCL11B, BCL2L1, BCL2L2, BCL7A, BEST1, BEX1, BEX2, BGN, BICD1, BIVM, BLCAP, BMERB1, BMP1, BMP4, BMP7, BNC2, BOC, BRD3, BRI3, BRSK2, BRWD1, BSG, BTG2, BUB3, BZW2, C11orf96, C12orf75, C14orf132, C1QL1, C1QTNF5, C1orf122, C1orf198, C2CD5, CA11, CA14, CA2, CABIN1, CABLES1, CACNA1A, CACNA1H, CACNA2D2, CACNB3, CACNG4, CACNG7, CADM1, CADM3, CADM4, CADPS, CALD1, CALM1, CALM2, CALM3, CALR, CALU, CAMK1D, CAMK2B, CAMK2G, CAMK2N1, CAMSAP1, CAMTA1, CANX, CAPN1, CAPN6, CAPNS1, CAPS, CASK, CASP3, CAST, CAV1, CAVIN1, CBFA2T2, CBFA2T3, CBFB, CBLB, CBX4, CBX6, CC2D2A, CCDC14, CCDC184, CCDC28B, CCDC3, CCDC74A, CCDC80, CCDC88A, CCDC88B, CCL2, CCN1, CCN2, CCNB1, CCNB2, CCND1, CCND2, CCNDBP1, CCNG1, CCNI, CCSER2, CD164, CD200, CD248, CD276, CD44, CD47, CD59, CD63, CD74, CD81, CD9, CD99, CDC20, CDC25B, CDC42EP3, CDC42EP4, CDCA7L, CDH1, CDH11, CDH19, CDH3, CDH6, CDH7, CDK14, CDK18, CDK2, CDK2AP2, CDK5R1, CDK6, CDKN1A, CDKN1C, CDKN2D, CDO1, CDON, CDYL, CELF1, CELF2, CELF3, CELF4, CELF5, CELSR1, CELSR2, CEMIP2, CENPF, CENPV, CEP15, CEP170, CEP85L, CERK, CERS2, CERS4, CERS6, CETN2, CFAP126, CFAP144, CFAP20, CFAP276, CFAP90, CHAF1A, CHCHD10, CHCHD6, CHD3, CHD4, CHD7, CHGA, CHGB, CHKA, CHL1, CHLSN, CHMP2A, CHPF, CHRNA3, CHST8, CHSY1, CIAO2B, CIB2, CIMAP3, CITED2, CKAP4, CKB, CLASP1, CLASP2, CLCN3, CLCN7, CLDN1, CLDN3, CLDN4, CLDN5, CLDN7, CLIC1, CLIC6, CLIP1, CLIP3, CLPTM1L, CLSTN3, CLU, CMIP, CMTM3, CMTM8, CNDP2, CNIH2, CNN2, CNN3, CNP, CNPY2, CNTFR, CNTN1, CNTN2, CNTNAP2, COL14A1, COL16A1, COL18A1, COL1A1, COL1A2, COL27A1, COL2A1, COL3A1, COL4A1, COL4A2, COL4A5, COL4A6, COL5A1, COL5A2, COL6A1, COL6A2, COL6A3, COL8A2, COL9A1, COL9A2, COL9A3, COLEC12, COLGALT2, CORO1C, CORO2A, CORO2B, CORO7, COTL1, COX17, COX6C, COX7A2, COX7B, COX7C, COX8A, CP, CPAMD8, CPE, CPEB2, CPEB4, CPNE2, CRABP1, CRABP2, CRB1, CRB2, CREB3L1, CREB3L2, CREB5, CRIP2, CRISPLD1, CRMP1, CRTAP, CRYAB, CRYL1, CSNK1E, CSRNP1, CSRNP2, CSRNP3, CSRP1, CST3, CSTB, CTBP2, CTNNB1, CTNND1, CTNND2, CTPS2, CTSB, CTSD, CTSH, CTXN1, CUEDC2, CUTA, CUX2, CXADR, CXCL12, CXCL14, CXCL2, CXXC4, CYB561, CYB5R2, CYB5R3, CYFIP2, CYP1B1, CYSTM1, CYTH3, DAAM1, DACH1, DACT1, DACT3, DAG1, DALRD3, DAPL1, DBH, DBI, DBN1, DBNDD1, DCAF5, DCAF7, DCLK1, DCN, DCT, DCTN1, DCTN3, DCX, DDAH1, DDC, DDIT3, DDR1, DDR2, DDX5, DEK, DEPP1, DHCR24, DHRS7, DHX33, DIP2C, DIPK2A, DKK3, DLC1, DLG5, DLGAP4, DLK1, DLL1, DLL3, DMD, DMTN, DNAAF1, DNAAF3, DNAAF9, DNAJB1, DNAJB5, DNAJC1, DNALI1, DNER, DNM1, DNM1L, DNMT3B, DNPH1, DOK4, DPCD, DPF1, DPP6, DPP7, DPPA4, DPYSL2, DPYSL3, DPYSL4, DPYSL5, DRAXIN, DRGX, DSP, DST, DSTN, DSTYK, DTD1, DTX4, DTYMK, DUSP1, DUSP4, DUSP6, DUSP8, DYNC1H1, DYNC1I2, DYNC1LI1, DYNC1LI2, DYNC2I2, DYNLL2, DYNLRB1, DYNLT1, EBF1, EBF2, EBF3, ECEL1, ECH1, ECRG4, EDNRB, EEA1, EEF1A1, EEF2, EFEMP1, EFEMP2, EFHC1, EFHD2, EFNA5, EFNB3, EFS, EGFLAM, EGR1, EGR2, EGR3, EIF3E, EIF4B, EIF4G2, EIF5B, ELAPOR1, ELAVL2, ELAVL3, ELAVL4, ELF3, ELFN1, ELL2, ELMO1, ELN, ELOC, EMB, EMC10, EMILIN1, EML1, EML5, EMP1, EMP2, EMX2, ENAH, ENC1, ENO1, ENO2, ENPP2, EPB41, EPB41L1, EPB41L2, EPB41L3, EPC1, EPCAM, EPHA2, EPHB2, EPOR, EPS8, ERBB3, ERC1, ERGIC3, ERP29, ERRFI1, ESYT1, ETFB, ETS1, ETS2, ETV5, EVL, EYA2, EZR, FABP7, FAIM2, FAM107A, FAM110A, FAM13A, FAM219A, FAM219B, FAM222B, FAM53B, FAM53C, FAM89B, FARP1, FBLN1, FBN2, FBN3, FBXL7, FBXO10, FBXO11, FBXO42, FBXO5, FBXO7, FBXW5, FCGRT, FDFT1, FEZ1, FEZF2, FGF19, FGFBP3, FGFR1, FGFR3, FGFRL1, FHDC1, FHL1, FIGN, FKBP10, FKBP1A, FKBP1B, FKBP9, FLNB, FLNC, FMN1, FMNL2, FN1, FNBP1, FNBP1L, FNDC5, FNIP2, FOLR1, FOS, FOSB, FOXA1, FOXA2, FOXD3, FOXF1, FOXJ1, FOXM1, FOXN4, FOXO3, FOXO6, FOXP1, FOXP2, FOXP4, FRMD4A, FRZB, FSCN1, FSTL1, FTH1, FTL, FUCA2, FXYD3, FXYD5, FXYD6, FYN, FZD3, FZD4, FZD5, FZD7, FZD8, G6PC3, GAB2, GABARAPL1, GABBR1, GADD45A, GADD45B, GADD45G, GAL, GALNT10, GALNT11, GAP43, GARNL3, GAS1, GAS7, GASK1B, GATA2, GATA3, GCH1, GDI1, GEM, GET1, GFRA1, GFRA2, GFRA3, GGA1, GGT7, GHITM, GHRL, GINS2, GJA1, GKAP1, GLB1, GLCCI1, GLCE, GLI3, GLIS3, GLMP, GLTP, GLUL, GNAO1, GNAQ, GNAS, GNB1, GNB3, GNG2, GNG3, GNG4, GNG5, GNPTAB, GNS, GOLGA4, GOLGA8B, GPC2, GPC3, GPM6A, GPM6B, GPNMB, GPR137B, GPR143, GPX1, GPX4, GRB10, GRIA2, GRIN2D, GRINA, GRK3, GRN, GSE1, GSN, GSTA4, GSTK1, GSTO1, GSTP1, GTF3A, GULP1, GYPC, H2AX, H2AZ1, H2AZ2, H2BC21, H3-3B, H4C3, HADHB, HAND2, HCFC1R1, HCN3, HDAC1, HDAC2, HDGF, HDGFL3, HEBP1, HEBP2, HECTD4, HELLS, HEPACAM2, HERC1, HES1, HES5, HES6, HEXB, HEY1, HID1, HIF3A, HIP1, HK1, HLA-A, HLA-E, HMCN1, HMG20B, HMGA1, HMGA2, HMGB1, HMGB2, HMGB3, HMGCR, HMGCS1, HMGN2, HMGN3, HMX1, HNRNPD, HNRNPF, HNRNPH3, HOMER2, HOMER3, HOXA10, HOXA3, HOXA4, HOXA5, HOXA7, HOXB2, HOXB3, HOXB5, HOXB6, HOXB8, HOXB9, HOXC6, HPS4, HS6ST1, HSBP1, HSD17B2, HSP90B1, HSPA12A, HSPA1A, HSPA1B, HSPA5, HSPB1, HSPB6, HSPG2, HTR2C, HTRA1, ICA1, ICAM1, ID1, ID2, ID3, ID4, IDI1, IER2, IER3, IFI16, IFITM2, IFITM3, IFRD1, IFT22, IFT57, IGDCC3, IGDCC4, IGF1, IGF1R, IGF2, IGFBP2, IGFBP4, IGFBP5, IGFBP7, IGLON5, IGSF11, IGSF3, IGSF8, IL11RA, IL17RD, INA, INPP5K, INSC, INSIG1, INSM1, IQSEC1, IRF1, IRF2BP2, IRS1, IRS2, IRX2, ISL1, ISLR, ISYNA1, ITGA6, ITGAV, ITGB1, ITGB5, ITM2B, ITM2C, ITPK1, ITSN1, IVNS1ABP, JAK1, JARID2, JPT1, JUN, JUNB, JUND, JUP, KALRN, KANK2, KAT6A, KAT7, KATNIP, KAZN, KCNH2, KCNH6, KCNJ13, KCNK3, KCNQ2, KDM1A, KDM5B, KDM6B, KHDRBS3, KIAA0408, KIAA0930, KIDINS220, KIF1A, KIF1B, KIF1C, KIF21A, KIF21B, KIF22, KIF26A, KIF3A, KIF3B, KIF3C, KIF5A, KIF5C, KIF9, KIFAP3, KIT, KLC1, KLF10, KLF12, KLF13, KLF2, KLF4, KLF5, KLF6, KLF7, KLHDC8A, KLHDC8B, KLHL24, KLHL29, KMT2A, KMT2E, KMT5B, KPNA2, KRT18, KRT19, KRT8, KTN1, L1CAM, LAMA4, LAMA5, LAMB1, LAMB2, LAMC1, LANCL1, LAPTM4A, LCOR, LDB3, LDHA, LDOC1, LEPROT, LGALS1, LGALS3BP, LGI4, LGR4, LHFPL6, LHX1, LHX2, LIFR, LIMA1, LIMD2, LINGO1, LITAF, LLGL2, LMAN1, LMF2, LMNA, LMNB1, LMNB2, LMO4, LMTK3, LONP2, LOXL1, LOXL2, LOXL3, LPAR2, LPAR6, LRATD2, LRBA, LRIG1, LRP1, LRP10, LRP2, LRP5, LRPAP1, LRRC10B, LRRC17, LRRFIP1, LRRN1, LRRN3, LSAMP, LSR, LTBP1, LTBP3, LTBP4, LUM, LYPLA2, LZTFL1, LZTS1, M6PR, MAB21L1, MAB21L2, MACF1, MACROH2A2, MAF, MAFF, MAGED2, MAGI1, MAGI3, MAN1A1, MAN2A2, MAP1A, MAP1B, MAP1LC3A, MAP2, MAP2K4, MAP3K11, MAP3K13, MAP4, MAP4K4, MAP6, MAP7D1, MAPK10, MAPK3, MAPK6, MAPK8, MAPK8IP1, MAPK8IP2, MAPKAPK2, MAPRE2, MAPRE3, MAPT, MARCKS, MARCKSL1, MARK1, MARVELD1, MAST2, MATCAP1, MBP, MCAM, MCC, MCF2L, MCM2, MCM7, MDFI, MDGA1, MDH1, MDK, MEF2C, MEGF10, MEGF9, MEIS1, MEIS2, MEIS3, MEST, MET, METRN, METRNL, METTL13, MEX3A, MEX3B, MFAP4, MFGE8, MFHAS1, MGAT5, MGAT5B, MGP, MGRN1, MGST1, MIB1, MICAL1, MID1, MIDEAS, MIDN, MIEN1, MIF, MIMS2, MINDY2, MINK1, MITF, MKI67, MKRN1, MLANA, MLF1, MLLT1, MLLT11, MLPH, MLXIP, MMADHC, MMP11, MMP14, MMP15, MMP17, MMP2, MMRN1, MN1, MOAP1, MOB3B, MOCS2, MOXD1, MPC2, MPZ, MRC2, MRFAP1L1, MRPS6, MS4A8, MSI1, MSI2, MSMO1, MSN, MSX1, MSX2, MT-ATP6, MT-ATP8, MT-CO1, MT-CO2, MT-CO3, MT-CYB, MT-ND1, MT-ND2, MT-ND3, MT-ND4, MT-ND4L, MT-ND5, MT-ND6, MTCL2, MTMR4, MTSS2, MTUS1, MUC1, MVB12B, MXRA7, MXRA8, MYADM, MYBL2, MYC, MYCBP2, MYCL, MYH9, MYL12B, MYL9, MYLIP, MYO10, MYO1C, MYO5A, MYO6, MYRF, MYT1, N4BP2L2, NAA20, NAMPT, NAP1L5, NAPB, NARF, NASP, NAV1, NAV2, NAXE, NBEA, NBEAL2, NCAM1, NCAN, NCCRP1, NCDN, NCK2, NCOA1, NCOA6, NCOA7, NCOR2, NCS1, NDFIP1, NDN, NDRG1, NDRG4, NDUFAF3, NDUFB4, NDUFB7, NECAP1, NECTIN2, NECTIN3, NEDD4L, NEDD9, NEFL, NEFM, NEGR1, NELL2, NES, NEU1, NEUROD1, NEUROD4, NEUROG1, NEUROG2, NFASC, NFE2L1, NFIA, NFIB, NFIC, NFIX, NFKBIA, NGFR, NHERF1, NHLH1, NHLH2, NHSL3, NIBAN2, NICOL1, NID1, NID2, NIN, NIPSNAP3A, NKAIN1, NKAIN4, NKX2-2, NKX6-1, NLGN1, NLGN2, NLRP1, NME1, NMNAT2, NMRK2, NOL4L, NOTCH1, NOTCH2, NOTCH3, NOVA1, NOVA2, NPAS4, NPC2, NPDC1, NPM1, NPR2, NPTX2, NPY, NQO1, NR2F2, NR2F6, NR4A1, NR4A2, NR4A3, NRARP, NRBP2, NRCAM, NREP, NRP1, NRP2, NRXN1, NRXN2, NRXN3, NSD3, NSG1, NSG2, NSMF, NT5C2, NTN1, NTN5, NTRK1, NTRK2, NUAK2, NUCB1, NUCKS1, NUDC, NUDT3, NUMBL, NUSAP1, NYNRIN, OAF, OAZ2, OCIAD2, ODC1, OGA, OGN, OLFM1, OLFM2, OLFML2A, OLFML2B, ONECUT2, OS9, OSBP, OSBPL1A, OSBPL9, OTX2, OXA1L, P4HTM, PABPC1, PAFAH1B1, PAFAH1B3, PAG1, PAICS, PAK2, PAK3, PAK5, PALLD, PAM, PAPSS1, PARP6, PARVA, PAX2, PAX3, PAX6, PAX8, PBX1, PBX3, PCBD1, PCBP4, PCDH17, PCDH18, PCDH7, PCGF3, PCLAF, PCLO, PCMT1, PCNA, PCOLCE, PCP4, PCSK1, PCSK1N, PCSK2, PCYOX1, PDE4DIP, PDE8B, PDGFRA, PDGFRB, PDHB, PDIA3, PDIA4, PDIA6, PDLIM4, PDLIM5, PDPK1, PDPN, PDRG1, PDXDC1, PDZD4, PDZRN3, PEA15, PEG10, PELI1, PENK, PERP, PFKM, PFN2, PGAP1, PGAP4, PGM2L1, PHACTR1, PHACTR2, PHB2, PHC2, PHF21B, PHLDA1, PHLDB1, PHOX2A, PHOX2B, PHYHIPL, PIANP, PIAS4, PIERCE1, PIEZO2, PIGT, PIK3R3, PIM1, PIM3, PIP4K2A, PIP4K2B, PIP5K1B, PITPNA, PITPNM1, PITRM1, PJA2, PKD1, PKDCC, PKIA, PKNOX2, PKP4, PLA2G12A, PLAAT3, PLAGL1, PLAT, PLCD4, PLD3, PLEC, PLEKHA1, PLEKHA4, PLEKHA6, PLEKHB1, PLIN2, PLOD1, PLOD3, PLP1, PLP2, PLPP3, PLS3, PLTP, PLXNA1, PLXNA2, PLXNA3, PLXNB1, PLXNB2, PLXNC1, PMEL, PMEPA1, PMP22, PNPLA2, PODXL2, POLR2B, PON2, POSTN, POU2F2, POU3F2, POU3F3, POU4F1, PPFIBP1, PPIB, PPL, PPP1CC, PPP1R14A, PPP1R15A, PPP1R17, PPP1R18, PPP1R9B, PPP2CB, PPP3CB, PQBP1, PRAF2, PRC1, PRDM12, PRDX1, PRDX3, PRDX4, PRDX5, PRDX6, PREPL, PREX1, PRIMA1, PRKACA, PRKACB, PRNP, PROSER1, PROX1, PRPH, PRPS1, PRR12, PRRC2B, PRRT2, PRSS23, PRTG, PRXL2A, PRXL2B, PSAP, PSAT1, PSD3, PSENEN, PSMB4, PSMF1, PTCH1, PTEN, PTGDS, PTGES2, PTGFRN, PTN, PTPRD, PTPRF, PTPRM, PTPRN, PTPRN2, PTPRS, PTPRZ1, PTTG1, PTTG1IP, PTX3, PUM3, PXN, PYGB, QDPR, QKI, QPRT, QSOX2, R3HDM2, RAB11A, RAB11B, RAB11FIP1, RAB26, RAB27A, RAB2A, RAB2B, RAB30, RAB31, RAB36, RAB38, RAB3A, RAB3B, RAB3IP, RAB40B, RAB5C, RAB6A, RAB6B, RAB7A, RAB8B, RABEP1, RABL6, RAD21, RAD50, RAD54L2, RAI1, RAI14, RALA, RALGDS, RAN, RANBP1, RAP1GAP2, RAP2B, RAPGEF1, RAPGEF5, RARRES2, RASD1, RASGRP3, RASSF3, RAX, RBFOX1, RBFOX2, RBFOX3, RBM38, RBM47, RBMS1, RBMS3, RBP1, RBPJ, RBPMS, RCC2, RCN1, RCOR2, REC8, REEP1, REEP2, REEP5, RELN, RERE, RET, REV3L, RFC3, RFLNB, RFX2, RFX4, RFX6, RGMA, RGMB, RGP1, RGS10, RGS11, RGS12, RGS16, RGS2, RGS4, RGS5, RHBDD2, RHBDF1, RHOB, RHOBTB3, RHOC, RHOJ, RHOQ, RHOU, RIC1, RIMBP2, RIMS3, RIPOR1, RNF11, RNF150, RNF19A, RNF24, RNF44, ROBO1, ROBO3, ROPN1L, ROR1, RORB, RPAIN, RPL10, RPL11, RPL12, RPL13, RPL13A, RPL14, RPL18A, RPL23A, RPL26, RPL3, RPL31, RPL36A, RPL36AL, RPL5, RPL7A, RPLP0, RPLP1, RPRM, RPS12, RPS16, RPS18, RPS23, RPS28, RPS29, RPS3, RPS4X, RPS4Y1, RPS6, RPS6KA2, RPS6KA3, RPS7, RPS8, RRAGD, RRBP1, RRM1, RSPH1, RTL8C, RTN1, RTN3, RTN4, RTN4RL2, RUFY2, RUFY3, RUNX1T1, RUSC1, RUVBL2, S100A10, S100A11, S100A6, S100B, S1PR2, S1PR3, SAMD11, SARAF, SASH1, SAT1, SBK1, SBNO2, SCAMP5, SCAPER, SCARB1, SCARB2, SCD, SCD5, SCG2, SCG3, SCGN, SCN3A, SCN3B, SCN9A, SCNN1A, SCP2, SCRT1, SCRT2, SDC2, SDC3, SDCBP, SDK1, SEC11C, SECISBP2L, SELENOW, SEMA3B, SEMA3C, SEMA3G, SEMA4C, SEMA5A, SEMA6A, SEPTIN10, SEPTIN3, SEPTIN6, SEPTIN7, SEPTIN9, SERF2, SERINC1, SERINC2, SERPINF1, SERPING1, SERPINH1, SERTAD2, SESN3, SESTD1, SET, SETBP1, SEZ6L, SEZ6L2, SFRP1, SFRP2, SFRP5, SFSWAP, SGCB, SGCD, SGCE, SGIP1, SH2D3C, SH3BGRL3, SH3BP2, SH3BP5, SH3GLB1, SH3KBP1, SH3PXD2A, SHC1, SHC2, SHD, SHH, SHISA5, SHOX2, SHROOM3, SIAH2, SIK1, SINHCAF, SIPA1L2, SIRPA, SIX1, SIX3, SIX6, SKAP2, SKOR1, SLC12A7, SLC13A4, SLC16A10, SLC16A9, SLC1A2, SLC1A3, SLC20A1, SLC22A17, SLC25A13, SLC25A23, SLC25A4, SLC25A5, SLC25A6, SLC29A4, SLC2A1, SLC2A3, SLC35F1, SLC37A1, SLC38A1, SLC39A12, SLC39A6, SLC3A2, SLC41A1, SLC4A2, SLC5A6, SLC6A15, SLC6A2, SLC6A8, SLC7A2, SLC7A5, SLC7A6, SLC7A8, SLCO3A1, SLIT2, SLIT3, SLITRK2, SLITRK6, SLK, SMAD2, SMAD3, SMARCA2, SMARCA4, SMARCC1, SMARCC2, SMC4, SMC6, SMDT1, SMS, SNAI2, SNAP25, SNCA, SND1, SNN, SNRPB, SNRPF, SNRPN, SNX12, SNX18, SNX7, SOCS3, SOCS6, SOD1, SORBS2, SORBS3, SORCS1, SORT1, SOSTDC1, SOWAHC, SOX1, SOX10, SOX11, SOX2, SOX4, SOX5, SOX6, SOX8, SOX9, SPAG6, SPAG9, SPARC, SPARCL1, SPATA18, SPATS2, SPATS2L, SPG21, SPINT1, SPINT2, SPMIP6, SPOCK1, SPON1, SPRY1, SPRY2, SPSB1, SPSB4, SPTAN1, SPTBN1, SQLE, SQSTM1, SREBF2, SRF, SRGAP1, SRGAP3, SRRM4, SRSF2, SSBP3, SSR4, SSRP1, SST, ST14, ST18, ST3GAL6, ST6GAL2, ST6GALNAC2, ST8SIA2, STARD10, STARD13, STAT2, STAT3, STAT6, STC2, STIM2, STK32A, STK39, STMN1, STMN2, STMN3, STMN4, STMP1, STOX2, STRA6, STRN4, STT3B, STUB1, STX12, STX1A, STX3, STX7, STXBP1, SUCLG1, SUGP2, SULF1, SULF2, SUN2, SUPT6H, SUSD2, SV2A, SVIL, SWAP70, SYAP1, SYMPK, SYN1, SYNGAP1, SYNGR1, SYNGR2, SYNGR3, SYNPO2, SYP, SYPL1, SYT1, SYT11, SYT4, SYT5, SYT7, TACC1, TACC2, TAGLN2, TAGLN3, TANC2, TAOK1, TAOK3, TAX1BP1, TBC1D16, TBC1D5, TBC1D7, TBCB, TBX2, TBX3, TCAF1, TCEAL4, TCEAL7, TCF12, TCF25, TCF3, TCF4, TCTN1, TCTN3, TDG, TECR, TENM3, TENT5A, TERF2IP, TES, TEX261, TEX264, TFAP2A, TFAP2B, TFDP2, TFF3, TGFB1I1, TGFBI, TGFBR2, TH, THBS3, THSD7A, THSD7B, THY1, TIMM17B, TIMP2, TIMP3, TIPARP, TJP2, TKT, TLCD3B, TLE1, TLE2, TLE4, TLE5, TLN1, TLX2, TLX3, TM7SF2, TMBIM6, TMC4, TMCC2, TMED10, TMED2, TMED5, TMEFF2, TMEM109, TMEM132A, TMEM145, TMEM14A, TMEM14B, TMEM151B, TMEM158, TMEM164, TMEM176A, TMEM176B, TMEM184B, TMEM205, TMEM214, TMEM231, TMEM245, TMEM47, TMEM59, TMEM59L, TMEM87A, TMEM88, TMEM98, TMOD1, TMOD2, TMPO, TMSB10, TMSB15A, TMSB4X, TMTC2, TMX4, TNC, TNFAIP3, TNFRSF12A, TNFRSF14, TNFRSF19, TNFRSF21, TNKS, TNPO1, TNPO2, TNRC6B, TOB2, TOMM20, TOMM7, TOP2A, TOP2B, TOX, TOX3, TP53I11, TP53INP2, TPBG, TPD52, TPI1, TPM1, TPM2, TPP1, TPPP3, TPRN, TPT1, TPX2, TRAF4, TRAK1, TRAK2, TRAM2, TRAPPC1, TRAPPC2L, TRH, TRHDE, TRIB1, TRIB2, TRIM2, TRIM33, TRIM63, TRIO, TRMT9B, TRNP1, TRO, TROAP, TRPM1, TRPM3, TSC22D3, TSHZ1, TSHZ2, TSHZ3, TSKU, TSN, TSPAN10, TSPAN18, TSPAN4, TSPAN7, TSPAN9, TSPYL4, TSTD1, TTC28, TTC3, TTC9B, TTL, TTLL7, TTR, TTYH1, TTYH2, TUB, TUBA1A, TUBA1B, TUBA1C, TUBB, TUBB2A, TUBB2B, TUBB4A, TUBB4B, TUSC3, TXNIP, TYMS, TYR, TYRP1, UACA, UAP1, UAP1L1, UBALD1, UBC, UBE2C, UBE2QL1, UBL3, UBQLN2, UBXN2B, UCHL1, UCP2, UNC119, UNCX, UQCRB, UQCRH, URI1, USP1, USP22, USP36, USP49, USP53, USP9X, UTRN, VAMP2, VANGL2, VASH2, VASN, VASP, VAT1, VAT1L, VCAN, VCL, VDAC2, VEGFA, VEGFB, VEZT, VGF, VIL1, VIM, VIP, VMA22, VMP1, VPS13C, VPS25, VSTM2L, VSX2, VWA5B2, WASF1, WASF2, WBP2, WDFY1, WDFY3, WDR1, WEE1, WFDC2, WFIKKN2, WHRN, WLS, WNK2, WNT2B, WNT4, WNT5A, WNT7B, WSB1, WWTR1, XBP1, XKR7, XPR1, YBX1, YPEL3, YPEL5, YWHAB, YWHAG, YWHAH, YWHAZ, ZBTB18, ZBTB4, ZBTB9, ZC2HC1A, ZC3H13, ZCCHC24, ZEB1, ZEB2, ZFAND5, ZFHX2, ZFHX3, ZFHX4, ZFP36, ZFP36L1, ZFP36L2, ZFTA, ZHX1, ZIC1, ZIC2, ZIC4, ZKSCAN1, ZMIZ1, ZMIZ2, ZMYND10, ZMYND8, ZNF106, ZNF185, ZNF292, ZNF385A, ZNF462, ZNF48, ZNF503, ZNF521, ZNF608, ZNF618, ZNF664, ZNF703, ZNF704, ZNF711, ZNF91, ZNRF1, ZSWIM5, ZSWIM6, ZWINT, ZYG11B, ZYX
Column: mmc3.xlsx-ectoderm-gene
Caption: into 17 cell types (Figure 1C) and annotated using typical cell-specific markers (Figure S1B; **Table S2**)  Table S2. Markers for cell annotation, related to Figures 1 and 2

Genes (962): ABCE1, ABHD11, ACIN1, ACTN4, ACVR1B, ADCY6, ADD3, AFDN, AFP, AGPAT2, AGR2, AGR3, AHCYL1, AHNAK, AHR, AIG1, AKAP1, AKAP12, AKAP9, ALCAM, ALDH1A1, AMBP, AMOT, AMOTL2, ANGEL1, ANK3, ANO9, ANPEP, ANXA1, ANXA11, ANXA13, ANXA2, ANXA4, ANXA5, AOPEP, APCDD1, APOA1, APOE, APP, AQP3, ARHGAP18, ARHGAP23, ARHGAP29, ARHGEF7, ARID3A, ARL14, ARL4C, ARL5B, ARLN, ARRB2, ASAH1, ASAP1, ATP1B1, ATP2B1, ATP5F1C, ATP5ME, ATXN7L3B, B2M, BACE1, BAG3, BAIAP2L2, BAMBI, BARX2, BASP1, BAZ2B, BCAM, BCAS1, BCAT1, BCL2L12, BCL3, BCL6, BEX1, BGN, BHLHE40, BMP2, BMP3, BMP4, BMP7, BNIP5, BNIPL, BOK, BRD2, BRWD1, BSG, BTG1, BTG2, C12orf75, CA7, CADM1, CADM4, CADPS, CALD1, CALU, CAMK2N1, CAPG, CAPN1, CAPN6, CAPZB, CASK, CAST, CBFA2T2, CBX4, CBX6, CCDC198, CCDC3, CCDC88A, CCL2, CCN1, CCN2, CCND2, CCND3, CCNG1, CCNL1, CD47, CD63, CD9, CDC25B, CDC42EP4, CDC42EP5, CDH12, CDH17, CDH2, CDH3, CDH6, CDHR5, CDK2AP2, CDK5RAP3, CDKN1A, CDKN1C, CDX1, CDX2, CEACAM6, CEBPB, CEBPD, CEL, CELA3A, CELA3B, CELSR1, CEMIP2, CERS6, CFL1, CFLAR, CHD3, CHDH, CHPF, CITED2, CKB, CLCA1, CLDN10, CLDN18, CLDN3, CLDN4, CLDN6, CLDN7, CLIC3, CLIC6, CLIP3, CLMN, CLN8, CLPS, CLU, CMTM7, CNN2, CNN3, CNOT11, COL14A1, COL17A1, COL18A1, COL1A1, COL1A2, COL2A1, COL3A1, COL4A2, COL5A1, COL5A2, COL6A1, COL6A2, COL6A3, COL9A3, COX17, COX7B, CPA1, CPA2, CPM, CPS1, CPXM2, CRABP2, CRAT, CREB3L1, CREB3L2, CREB3L3, CREB5, CRIP2, CSRP1, CSTB, CTNND2, CTPS2, CTRB2, CTSB, CTSC, CTSE, CTSH, CTSZ, CXCL1, CXCL11, CXCL12, CXCL14, CXCL16, CXCL2, CXCL3, CXCL8, CXXC5, CYB5A, CYP2S1, CYP2W1, CYSTM1, CYTL1, DAG1, DAPK1, DBI, DCN, DCX, DDIT4, DDR1, DGCR2, DHRS11, DLC1, DLK1, DLL1, DLX4, DNAJB1, DNAJB11, DNAJB12, DNAJC10, DNASE1, DPEP1, DPYSL2, DSC2, DSC3, DSG2, DSP, DST, DUSP1, DUSP11, DUSP14, DUSP2, DUSP21, DUSP3, DUSP4, DYRK4, ECE1, EFEMP1, EFNA1, EGFR, EGLN1, EGR1, EGR2, EHD1, EHF, EIF5, ELAPOR1, ELF3, ELMO1, ELN, EMC8, EMP1, EMP2, ENC1, ENO1, EPAS1, EPB41L4B, EPCAM, EPHA2, EPS8L3, ERBB3, ERGIC1, ERGIC3, ERN2, ERP27, ERP29, ERRFI1, ESPN, ESRP1, EVPL, EXT1, F2RL1, FABP1, FABP2, FABP3, FAM3B, FARP1, FBLIM1, FBLN1, FBLN5, FBN3, FCGBP, FCGRT, FGB, FGFR1, FGFR3, FGFR4, FGFRL1, FGG, FHL1, FILIP1L, FKBP10, FKBP1A, FKBP2, FKBP4, FLNB, FLNC, FLRT2, FN1, FOS, FOSB, FOSL1, FOSL2, FOXA2, FOXA3, FOXQ1, FRAS1, FREM1, FREM2, FRZB, FSCN1, FSTL1, FTL, FXYD3, FXYD5, FXYD6, FYN, GABARAPL1, GABRP, GADD45B, GALNT2, GAPDH, GAS1, GATA3, GATA4, GATA6, GATM, GBP2, GCC2, GDA, GDF15, GDI1, GFRA3, GGCT, GIPC1, GLB1, GLS, GLTP, GNAS, GNG4, GNG5, GOLIM4, GOLM1, GP2, GPC1, GPC3, GPRC5A, GRB14, GRHL3, GRN, GSE1, GSN, GSTA1, GTF3C1, GUCA2A, GUK1, H1-0, H2BC21, HABP2, HACL2, HAND1, HAPLN1, HCAR2, HDAC11, HDLBP, HEBP2, HEPACAM2, HEPH, HES1, HES6, HEXIM1, HHEX, HID1, HIF3A, HIGD1A, HLA-A, HLA-B, HLA-C, HLA-E, HMG20B, HMGA2, HMGCS1, HMGCS2, HOOK3, HPCAL1, HPN, HSP90AA1, HSPA1A, HSPA1B, HSPA5, HSPB1, HSPB6, HSPB8, HTRA1, ID1, ID2, ID3, ID4, IDH1, IDH2, IER2, IER3, IER5, IFT25, IGDCC3, IGF2, IGFBP2, IGFBP3, IGFBP4, IGFBP5, IGFBP7, IHH, IL13RA1, IL1R1, INSIG1, IRF6, IRX1, IRX2, IRX3, ISX, ISYNA1, ITGB4, ITGB5, ITIH2, ITLN1, ITPKC, JAK1, JUN, JUNB, JUND, JUP, KAT6B, KCNG1, KCTD1, KCTD11, KDELR2, KIF12, KIF1C, KIRREL2, KLF4, KLF5, KLF6, KLHL24, KLK1, KLK10, KLK11, KLK12, KMT5A, KPNA2, KREMEN2, KRT1, KRT10, KRT13, KRT15, KRT18, KRT19, KRT20, KRT4, KRT5, KRT7, KRT71, KRT72, KRT8, KRT81, KSR1, LAD1, LAMB1, LAMB3, LAMC2, LAPTM4B, LARGE1, LDLR, LDOC1, LEPROT, LGALS1, LGALS2, LGALS3, LGALS3BP, LGALS4, LIMA1, LITAF, LLGL2, LMAN2, LMNA, LMO4, LMO7, LRATD1, LRATD2, LRPAP1, LRRC59, LTBP4, LUC7L3, LURAP1L, LY6E, LYPD3, MAFF, MAL2, MANF, MAOA, MAP1B, MAP3K8, MAP7D1, MAPK3, MAPRE2, MARVELD3, MBOAT2, MCL1, MDFI, MDK, MECOM, MED15, MEIS1, MEIS2, MEP1A, MEST, METRNL, MFAP4, MGAT5, MGLL, MGP, MGST1, MGST3, MID1, MID1IP1, MIDEAS, MIMS2, MINDY2, MISP, MKI67, MLLT11, MMP2, MPC2, MPZL2, MRPS26, MRS2, MSRB1, MT2A, MTSS2, MUC1, MUC13, MUC16, MUC2, MUC5AC, MUC5B, MYDGF, MYH14, MYO10, MYO1C, NAGK, NAV1, NBEAL2, NBPF10, NBPF15, NCOA7, NCSTN, NDFIP1, NDRG1, NDRG2, NDUFA1, NECTIN1, NECTIN4, NEDD4L, NES, NEURL1, NEXN, NFE2L3, NFIA, NFIB, NFIC, NFIX, NFKB2, NFKBIA, NFKBID, NFKBIZ, NHSL3, NIBAN2, NID1, NINJ1, NKX2-1, NOMO1, NOTCH1, NOTCH3, NOVA1, NQO1, NR0B2, NR2F2, NR4A1, NR4A2, NR4A3, NR5A2, NRARP, NRCAM, NREP, NSG1, NT5DC2, NTN1, NTN4, OAT, OBSL1, ODC1, ODR4, OGN, ONECUT1, OS9, OSR2, OVOL1, P3H2, PAPSS1, PARP1, PAX1, PBX1, PCBD1, PCOLCE, PDIA3, PDLIM4, PDLIM7, PDX1, PDZRN3, PERP, PFN1, PFN2, PGAP4, PHC2, PHF19, PHGDH, PHGR1, PHLDA1, PIM3, PITX2, PKDCC, PKP3, PLA2G2A, PLAGL2, PLAU, PLAUR, PLD3, PLIN2, PLK2, PLOD1, PLP2, PLS3, PLXNB2, PMAIP1, POSTN, PPDPF, PPIB, PPIG, PPL, PPP1R13L, PPP1R14B, PPP1R15A, PPP1R9A, PPT1, PRAF2, PRDX6, PRKAR1A, PRKX, PROX1, PRR15L, PRSS1, PRSS23, PRTG, PSMD4, PTF1A, PTN, PTP4A1, PTPA, PTPN14, PTPN18, PTPRF, PXN, QKI, QPRT, QSOX1, RAB11FIP1, RAB11FIP4, RAB27A, RAB3B, RAB9A, RABL6, RARRES2, RASD1, RBFOX2, RBM47, RBM7, RBP1, RBPJ, RDH11, REEP6, REG4, RELN, REP15, RERE, RGS2, RGS21, RGS3, RHOBTB3, RHOU, RHOV, RNASE1, RNASE11, RNASET2, RND1, RND3, RNF145, RNF216, ROCK2, RPL36, RPS18, RPS27L, RRBP1, RTL8C, RUNX1, RXRA, S100A10, S100A11, S100A14, S100A16, S100A6, S100A8, S100A9, S100P, SACK1E, SAT1, SBK1, SCAP, SCAPER, SCARA3, SCARB2, SCD, SCEL, SCGB1A1, SCGB3A2, SCGN, SCMH1, SCNN1A, SCUBE3, SDC1, SDC4, SEC24D, SEC61B, SEL1L, SELENOK, SELENOM, SELENOP, SEMA3A, SEMA4G, SEMA6A, SEPTIN6, SERF2, SERPINA1, SERPINA11, SERPINA5, SERPINB2, SERPINF1, SERPINF2, SERPING1, SERPINH1, SESN3, SETBP1, SFN, SFRP2, SFRP5, SH2D3A, SH3BGRL3, SH3YL1, SHH, SI, SLC12A2, SLC20A1, SLC25A1, SLC25A13, SLC2A1, SLC2A11, SLC2A3, SLC38A1, SLC38A2, SLC39A14, SLC39A9, SLC3A2, SLC40A1, SLC44A2, SLC44A4, SLC4A4, SLC7A5, SLIT3, SMAGP, SMIM24, SMTNL2, SMURF2, SOCS3, SORD, SOX2, SOX21, SOX4, SOX6, SOX9, SP6, SPARC, SPATA13, SPCS3, SPIB, SPIN1, SPINK1, SPINK5, SPINT1, SPINT2, SPP1, SPRR1B, SPRR2F, SPRR3, SRF, SSR4, ST14, ST6GALNAC1, STARD10, STARD13, STAT1, STAT3, STMN3, STOM, STT3A, STX3, SUCLG1, SULF2, SULT1B1, SUMO1, SV2B, SVIL, SYNE2, SYPL1, SYTL2, TACSTD2, TAGLN2, TALDO1, TBC1D1, TCF4, TDP2, TEAD3, TENT5A, TFAP2A, TFAP2B, TFF3, TGFB2, TGFBI, THBS1, THRB, TIMP1, TIMP2, TIMP3, TINCR, TLE5, TM4SF1, TM4SF4, TM9SF3, TMBIM1, TMED10, TMEM176A, TMEM176B, TMEM79, TMPRSS4, TMSB4X, TMX1, TNC, TNFAIP2, TNFAIP3, TNFRSF12A, TNFRSF19, TNFRSF21, TNNT3, TNPO1, TOMM7, TPD52, TPM1, TPM2, TPM3, TPM4, TRIB1, TRIM16, TRIM24, TRIM29, TRIM33, TSC22D4, TSPAN3, TSPAN8, TSPYL2, TST, TSTD1, TTC9, TTR, TTYH1, TUBA1A, TUBB, TUBB2A, TUBB2B, TXN, TXNIP, UBFD1, UCHL1, UCP2, UPK1B, UPK2, UPK3BL1, USH1C, USP54, UTRN, VAMP8, VASP, VCAN, VEGFA, VEZF1, VIL1, VIM, VMP1, VSIG1, VSIG2, VTCN1, VTN, WASF2, WASF3, WDR72, WEE1, WFDC2, WFS1, WNK2, WNT6, WNT7B, XBP1, XPNPEP1, YBX3, YES1, ZBTB4, ZBTB7A, ZC3H12A, ZC3H13, ZFHX3, ZFP36, ZFP36L1, ZFPM1, ZMIZ1, ZNF185, ZNF385A, ZNF503, ZNF608, ZNF703, ZNF704, ZNF710, ZNRF3
Column: mmc3.xlsx-endoderm-Unnamed_0
Caption: into 17 cell types (Figure 1C) and annotated using typical cell-specific markers (Figure S1B; **Table S2**)  Table S2. Markers for cell annotation, related to Figures 1 and 2

Paper: PMC10724075 (part 4 of 5)
